Paper: PMC12035683
Gene lists read by software from the paper's tables and supplementary files (Rummagene). Names were converted to human gene symbols, whatever the organism studied; row order is not kept.

Column: RA-015-D5RA01286D-s001.pdf-0-Structure
Genes (8): RPS20, RPS23, RPS21, RPS24, RPS18, RPS17, RPS27, RPS15
